Paper: PMC11973313
Source: Rummagene, which extracts columns of genes from supplementary tables. Genes are given as human symbols even where the study used another organism, and not in the table's order.

Column: Table2.xlsx-supplement_table2-gene
Genes (592): A1BG, AATF, ABCE1, ABHD14A, ABHD14B, ACAP1, ADAM28, ADRM1, AHSA1, AIM2, ALG13, ALG14, ALG5, ALKBH7, ANKRD28, ANKRD36, ANKRD37, ANKRD44, ANXA6, APOBEC3G, ARF4, ARHGAP15, ARHGAP24, ARHGAP25, ARHGAP45, ARID5B, ARL14EP, ASMTL, ATF4, ATF5, ATG4B, ATP5MC1, ATP5PF, AURKAIP1, B2M, B4GALT3, B4GALT7, BACH1, BAG2, BCAS2, BCL2A1, BCL2L11, BEX5, BIRC3, BTF3, BTG1, BTG2, C16orf54, CACYBP, CCDC107, CCDC167, CCDC174, CCDC32, CCDC50, CCNH, CCNI, CCR6, CCR7, CCT4, CD27, CD37, CD38, CD40, CD48, CD52, CD53, CD69, CD72, CD79A, CD79B, CD82, CD83, CD99, CDKN2D, CFL2, CFLAR, CHID1, CHORDC1, CHPT1, CHST15, CIMAP1B, CIRBP, CISD2, CKAP2, CKS2, CLEC2B, CLEC2D, CLIC3, CMSS1, CMTM6, CNPY2, COMMD3, COMMD6, COPE, CORO1A, COX4I1, COX5A, COX7A2, CREB3, CREB3L2, CRELD2, CREM, CRTC3, CUTA, CXCR4, CYBA, CYCS, CYRIA, CYSLTR1, CYTIP, DAD1, DAPL1, DAPP1, DCK, DCPS, DCTD, DDOST, DDT, DDX21, DDX27, DDX3Y, DDX5, DEDD2, DEF8, DENND4A, DERL1, DNAJA1, DNAJB1, DNAJB11, DNAJB6, DNAJB9, DNAJC15, DNAJC4, DOK3, DRAM2, DUSP10, DUSP5, EBAG9, EEF1A1, EEF1B2, EEF1D, EEF2, EEIG2, EIF1, EIF1AY, EIF2A, EIF2AK3, EIF2B4, EIF3D, EIF3E, EIF3F, EIF3L, EIF4A2, EIF4B, EIF5, EIF5AL1, ELF1, ELL2, ELMO1, EPOR, EPSTI1, ERGIC3, ERLEC1, ERP29, EVI2B, EXOSC1, EZR, FAABTP, FADS1, FASTK, FAU, FBXW7, FCGR2B, FGFR1OP2, FKBP11, FKBP2, FKBP4, FMNL1, FNBP1, FNDC3A, FUCA2, FXYD5, GADD45GIP1, GGNBP2, GLO1, GMNN, GNB5, GNG2, GNL3, GOLT1B, GORASP2, GPBP1, GPM6B, GPR183, GPR65, GTF3A, H2AC6, H3-3B, HERPUD1, HINT1, HLA-A, HLA-B, HLA-C, HLA-DQA2, HLA-E, HM13, HMGB1, HNRNPA0, HNRNPA1, HSH2D, HSP90AA1, HSP90AB1, HSP90B1, HSPA13, HSPA1B, HSPA4, HSPA6, HSPA8, HSPD1, HSPE1, HSPH1, ICAM3, IDI1, IDS, IER3IP1, IFI16, IFI27L1, IFI44L, IFI6, IFNAR1, IFNAR2, IKBIP, IL10RA, IL16, IL2RG, INPP5D, IRAG2, IRF4, IRF7, IRF8, IRF9, ISCU, ISG20, ITM2C, JAGN1, JTB, JUNB, KDM4B, KDM6B, KLF13, KLF6, KLHL6, KMT2E, KPNA4, KRTCAP2, LAPTM5, LAT2, LDLRAD4, LIMD2, LMAN1, LMAN2, LPAR2, LPIN1, LPXN, LSM1, LSM10, LTB, LY86, LY9, LYRM2, MANF, MCM5, MEF2C, MEI1, MOB3A, MRPL18, MRPS34, MRPS6, MSL3, MTERF4, MYDGF, MZT1, N4BP2L1, N4BP2L2, NACA, NAP1L1, NCF1, NCF4, NDUFB11, NFATC1, NFKB2, NFKBID, NOP53, NOPCHAP1, NPM1, NR4A2, NUDC, OAZ1, OFD1, ORAI2, OSTC, P2RY10, P2RY8, P4HB, PABPC1, PAPOLA, PARVB, PBDC1, PDE4B, PDE7A, PDIA4, PDIA6, PELI1, PFDN5, PHF1, PHF20, PHPT1, PIGT, PIK3CG, PIKFYVE, PIM1, PIM2, PKIG, PLP2, PMAIP1, PNISR, PNKP, POLM, POLR1E, POU2F2, PPA1, PPIB, PPM1K, PPP1CC, PPP1R11, PPP1R14B, PPP1R2, PPP1R8, PRDM1, PRDM2, PRDX4, PRKCB, PRR7, PSMB1, PSMD8, PSME1, PSME2, PTGES3, QPRT, RAB8A, RABAC1, RAC2, RACK1, RAN, RAP1B, RAPGEF1, RASGRP2, RASGRP3, RASSF2, RBBP7, RBM33, RBM38, RBM39, RBM8A, RCHY1, RCSD1, REL, RESF1, RGS1, RGS2, RHOH, RILPL2, RNASE6, RNASET2, RNF113A, RPA2, RPAIN, RPL10, RPL10A, RPL11, RPL12, RPL13, RPL13A, RPL14, RPL15, RPL17, RPL18, RPL18A, RPL19, RPL21, RPL22, RPL22L1, RPL23, RPL23A, RPL24, RPL26, RPL27, RPL27A, RPL28, RPL29, RPL3, RPL30, RPL31, RPL32, RPL34, RPL35, RPL35A, RPL36, RPL36A, RPL36AL, RPL37, RPL39, RPL4, RPL41, RPL5, RPL6, RPL7, RPL7A, RPL8, RPL9, RPLP0, RPLP1, RPLP2, RPN2, RPS10, RPS11, RPS12, RPS13, RPS14, RPS15, RPS15A, RPS16, RPS17, RPS18, RPS19, RPS19BP1, RPS2, RPS20, RPS21, RPS23, RPS25, RPS26, RPS27, RPS27A, RPS28, RPS29, RPS3, RPS3A, RPS4X, RPS4Y1, RPS5, RPS6, RPS6KB2, RPS7, RPS8, RPS9, RPSA, RSL24D1, RUNX3, SAMSN1, SBDS, SCIMP, SDF2L1, SEC11C, SEC14L1, SEC24A, SEC61A1, SEC61B, SEC61G, SELENOK, SELENOM, SELENOS, SELL, SERP1, SERPINB9, SESN3, SGTA, SHMT2, SIL1, SINHCAF, SIT1, SLC25A45, SLC25A6, SLC2A3, SLC33A1, SLC35B1, SLC38A1, SLC39A3, SLC52A2, SMAP2, SMARCB1, SMDT1, SMIM14, SND1, SNX3, SP100, SP140, SPATS2, SPCS1, SPCS2, SPCS3, SPIB, SPTY2D1, SRSF2, SRSF5, SRSF7, SSR2, SSR3, SSR4, ST13, ST6GAL1, ST6GALNAC4, STARD3, STIP1, STK38L, STK4, SUB1, SYNC, TAF1D, TAF7, TAGAP, TANK, TAP1, TAPBPL, TARDBP, TBC1D10C, TBPL1, TCF4, TCP1, TDG, TENT5C, TGIF2, THEMIS2, TIFA, TMED2, TMED9, TMEM126A, TMEM140, TMEM154, TMEM205, TMEM208, TMEM243, TMEM258, TMEM39A, TMEM59, TNFAIP8, TOMM7, TOP2B, TOR3A, TP53INP1, TPD52, TPST2, TRAF3IP3, TRAM1, TRIB3, TRIR, TRPC4AP, TSC22D3, TTC38, TUBA4A, TXNDC15, TXNL1, TYMP, UBA52, UBALD2, UBE2D3, UBE2J1, UBE2N, UBXN1, UCP2, UFM1, UPF2, USF2, USP16, USP36, USP48, UXT, VAMP2, VCPKMT, VOPP1, VPS37B, VSIR, WIPF1, YPEL5, YWHAZ, ZCCHC10, ZFAND2A, ZNF165, ZNF331, ZNF567, ZNF581, ZNF706

Column: Table3.xlsx-supplement_table3-gene
Genes (86): ABHD14A, ACAP1, AHSA1, ANKRD44, ARHGAP15, ARHGAP25, BEX5, BTG2, C16orf54, CCR7, CCT4, CD27, CD37, CD48, CD52, CD53, CD69, CD79A, CD79B, CD83, CHORDC1, CIRBP, CISD2, CKAP2, CLEC2D, CORO1A, CUTA, CYCS, DDX5, DEDD2, DERL1, EIF3D, ELMO1, EPOR, EVI2B, FKBP4, FUCA2, HERPUD1, HSPA4, HSPD1, ICAM3, IFNAR2, IL16, IRF4, IRF8, KPNA4, LPXN, LTB, LY86, LY9, MCM5, MEF2C, MEI1, MZT1, N4BP2L1, N4BP2L2, NCF4, NFATC1, P2RY8, PABPC1, PHF1, PIK3CG, PMAIP1, PNISR, PRDM2, PRKCB, PTGES3, RASGRP2, RASSF2, RCSD1, RHOH, RILPL2, SEC11C, SEC61G, SESN3, SIT1, SMAP2, ST6GAL1, ST6GALNAC4, TBC1D10C, TCP1, TRAF3IP3, TUBA4A, TXNDC15, YPEL5, YWHAZ

Column: Table4.xlsx-Sheet1-gene
Genes (20): BTNL2, CD160, CD200R1, CD274, CD276, CD40LG, CD70, CTLA4, HAVCR2, HLA-A, HLA-B, HLA-DOB, HLA-F, HLA-G, IDO2, PDCD1LG2, TNFRSF14, TNFRSF25, TNFRSF9, TNFSF4
